Paper: PMC8833033
Gene lists read by software from the paper's tables and supplementary files (Rummagene). Names were converted to human gene symbols, whatever the organism studied; row order is not kept.

Column: Table_1.DOCX-0-Gene_names
Caption: with the cDNA Cycle Kit (Thermo Fisher Scientific). The qPCR primers were shown in **Supplementary Table 1**  Click here for additional data file
Genes (9): CYP7A1, SLC10A2, CYP27A1, NR0B2, NR1H4, CYP7B1, IL6, GAPDH, CYP8B1
